Source: Rummagene, which extracts columns of genes from supplementary tables. Genes are given as human symbols even where the study used another organism, and not in the table's order.

Genes (4): EXOSC8, EXOSC2, EXOSC10, EXOSC6
Column: 1471-2164-14-337-S1.pdf-0-p2
Caption: called after excluding any individual replicate from the pool of five replicates (Additional file **1**)  Additional file 1Supplementary tables and figures  Click here for file

Paper: PMC3671974
